Gene lists read by software from the paper's tables and supplementary files (Rummagene). Names were converted to human gene symbols, whatever the organism studied; row order is not kept.

Genes (9): ACTB, BLOC1S3, CYP2E1, ECHS1, MTG1, PAOX, SPRN, SYCE1, UPP1
Column: 1471-2164-8-138.nxml--Gene_symbol_or_primer_s_name
Caption: sequences with the human genome sequence revealed the presence of ECHS1, PAOX, MTG1, SPRN, LOC619**2**  Amplicon characteristics of primers used for the annotation of the contig and the transcription profilingECHS1PAOXMTG1SPRNLOC619207CYP2E1SYCE1OariBAC273H7 UPOariBAC265G4 RPOariBAC161G10 RPACTBUPRP

Paper: PMC1899180
